Paper: PMC4767447
Source: Rummagene, which extracts columns of genes from supplementary tables. Genes are given as human symbols even where the study used another organism, and not in the table's order.

Column: oncotarget-06-42491-s002.xlsx-A123_vs_C123_fold2_p005_791gen-Gene_Symbol
Caption: MDBs and normal control livers (Figure 1B). Of these DEGs, 660 were specifically upregulated (**Supplementary Table S2**)
Genes (584): COL7A1, NLGN2, SLC19A2, EPS8L1, SLC2A1, NHSL2, SYK, SMARCD3, SPRED1, PCDH17, RWDD4, GABPA, AMZ2, ZNHIT3, GLMN, KIF15, ADAT3, PAK6, TAF9B, INKA2, TACC1, FAM107A, PCDHGA9, GFM2, UPK3B, BRCA2, SSR3, DUSP2, FIBIN, STXBP1, SYTL4, SLIT2, GPD1L, PRSS23, ZKSCAN5, SMCO4, THTPA, DOK3, CDH17, ZNF277, UAP1L1, BCL11B, PLCD3, GAL3ST4, GRWD1, NAIP, KCNQ1, AAGAB, DYDC2, VSIG10, USP54, PLEKHB2, MEX3D, TSR1, QNG1, CWF19L2, B3GAT3, TREH, RLF, IRF4, IL18, RIC3, RTF1, BTF3L4, ADO, CYYR1, FHIP1A, FGD1, VPS39, PTPRO, BTG3, ING1, BTN2A2, DBNDD1, IMPACT, YOD1, TZMP1, WDR20, INPP5D, RAD51B, SCN9A, CMAS, NEDD4L, CLEC5A, ZNF581, RAB8B, SMPD3, CNTNAP3, SPON1, AGPAT5, ITGB7, TMEM164, RABGAP1L, PLA2G15, ITPK1, NSRP1, AGTPBP1, RPH3AL, CTNND2, TOP3A, EXOSC7, TYW1B, ALDH3A1, CIITA, TMEM67, ST6GAL2, BCL2, B3GALT5, SLC41A1, SLC39A10, STAT2, CSTF2, PLA2G5, RAB3GAP2, PLCXD3, TDRD6, PAMR1, AGAP5, TTC33, TGIF1, ZNF33B, KRT80, CCDC80, NRG1, OXTR, EVX2, SPACA6, LMF1, ZNF678, KLHL5, WWTR1, MBD1, OLFML1, ZBTB41, SNX11, MYO5C, RAP2B, SYNE3, POLR3F, HLA-DOA, ME3, MSANTD3, ORMDL1, HMOX2, COL4A4, SDK2, ELMOD3, FAM110D, EFNA4, ZNF510, TLR3, RNASEH1, PHTF1, ZNF525, KDM4E, VRK2, CALCRL, ZNF655, PROM1, GNAI1, C2CD5, ADRA2A, CD19, FBXL8, LOC391322, TMEM53, TSPAN11, P3H1, UNC5C, FASTKD5, DIABLO, SIPA1L2, VGLL3, DHRS7B, PTGIR, ZNF502, SUV39H1, RCC1, CYTH2, ZFP90, PCDHGA6, FNDC1, RRM2, CYP2R1, SMIM30, TMEM217, CREB5, IFT80, NAB1, RASEF, SINHCAF, CCR7, UCK2, COPG2, CCDC91, DNALI1, UVRAG, NTM, IL17RE, NUTM2G, BCAT1, STAT5A, BAX, COIL, MTCL2, SLCO3A1, TNFRSF1B, ZNF469, MEX3C, PIANP, AARSD1, HSPA12A, B3GALNT1, TDP1, PHF5A, CUEDC1, ARL6IP6, PRMT6, ENO4, TTC21A, HOMER3, SLC22A5, NSL1, LIN54, ADGRE1, ALOX5, E2F3, NOL10, SPRING1, EFNB3, VPS45, LPAR5, ZMYM6, KLHL28, EXOSC9, ZRSR2, CR1, UBXN2A, ZSCAN9, TREM2, PHF20, ZNF700, ARSF, AQP4, ZWINT, ERG, AGMO, ZNF211, SPACA9, EXTL2, GLDN, ATM, EPO, TRIM56, TNIK, PSMD14, NUTM2B, LMTK1, RNF6, BRCA1, AOPEP, RAMAC, CLEC2B, GPR68, MANBA, TIMELESS, ZNF316, TRIM6, SECTM1, TRPV2, GNA15, RAD17, DBF4B, REEP1, HSPA2, GNG11, EIF2AK2, CKS2, MRC2, SEMA6C, SUMF1, LNPEP, FKBP5, FAM167B, MYO3A, HTR2A, RBMS1, CNOT6, POLR3A, NAT9, BRCC3, CORO2B, NTF3, FAM111A, DGKA, GPR132, PIGN, NKD1, DYRK2, CEMP1, RHPN2, TMEM266, INAVA, BDKRB2, SV2A, P2RY8, ZNF354B, HDAC11, TC2N, NOD1, P4HA1, PCGF2, NUBP2, SH2B2, TLR4, ZNF571, PDE4D, LAMA3, HERPUD2, RIPK2, CD2AP, GPRC5B, KLHL26, TRAF1, MPHOSPH8, KIF26B, ING2, SLC25A36, DPP3, SUGT1, NDN, NXPE2, SOHLH2, SNRPE, MIOS, ERBB3, MITF, SLC34A2, RNF24, SPATA7, CRYBG3, PCGF1, WDR73, PMEPA1, CELF5, DLGAP5, LILRB2, SCN8A, DNAJB14, SFN, TMEM45B, ADAMTS9, JMJD6, NKIRAS1, FBXL2, ACER2, APCDD1, LIN7A, STAMBP, BROX, SPRR2F, SLC35E2B, MATN4, TMTC2, GTF2H1, APPL1, LIMK2, RRP12, IKZF1, BIRC3, COL15A1, ZNF436, RHOBTB1, SLC25A12, RGS1, NAA16, SYTL3, PIK3CB, RPGRIP1, ZNF367, BRME1, HRH1, ZNF519, NFU1, RABGEF1, RAB3IP, RFC5, CCDC186, CHTOP, ZNF670, YPEL2, CYBC1, CACNB3, IGSF21, SCO1, BORCS8, CENPC, FBXW8, RRP8, SLC22A9, ZBED11, ADIG, B3GNT3, MED8, PAQR6, DHFR2, NPR1, GLI2, C1orf35, RNGTT, ERCC8, ZNF551, SPINDOC, SPOUT1, ATP13A4, TINAGL1, LAMP5, XK, PSMA3, RBM28, FRG1, LMLN, ZNF195, PCDHGA12, AHI1, PSMB5, DLG4, DUSP4, KCNS3, MOGAT3, FYN, TPX2, SYNGR3, SPEG, SMIM35, RPS6KA5, DIS3L2, MTMR1, GTF2IRD2B, COXFA4, ASAP2, RTTN, RBFA, PCNX2, GRK3, DISP1, PDE1A, PHF19, ZNF135, OR1K1, FBXO41, YEATS2, RTL5, LEPR, RAB11A, THYN1, ZNFX1, RTEL1, TEC, PDE3A, DPYSL3, KRTAP5-7, CPAMD8, GPRIN3, NCAPD3, MTERF1, GNG2, PTGS2, ROBO3, NRXN2, NEIL3, ARHGAP19, ZNF691, PLEKHN1, NAP1L5, BRF2, DGLUCY, CDKN1A, CCDC198, PLA2R1, OAS2, PIEZO2, CCDC102A, DYNLRB1, MXD3, PRKG1, HIC2, BAK1, NOX4, CDYL, USP53, CDKN2B, TLE4, SEZ6L2, NCR3LG1, TECPR2, DBP, FOSL1, MYBL1, CHST3, SEMA3E, ABHD15, ETAA1, ALKBH1, FAM204A, TTC7A, HCST, FANCG, PARP16, IMPDH1, DNAH5, RASGRF2, ROBO1, HIRIP3, OASL, NFAM1, FLT4, LNX2, ADGRL1, IFT122, CHST11, PRKAA2, BCLAF3, TRMO, POFUT3, KNOP1, UBD, ZNF501, NUFIP1, SDS, MMP19, H2AJ, TUBB3, EDNRA, HK3, RECQL5, CENPF, CPNE5, AKR1E2, EFEMP2, PAFAH2, DTX3, TMOD2, SLC7A6, CDK5R1, PLCL1, RAVER2, NIT1, GIMAP1, PLEKHG2, SLC5A1, GJD4, NEK10, LSM8, CDH4, PPP1R16B, XRCC1, STX12, ING3, FBXO4, PELI2, CHMP5, DIS3, NAP1L3, CARMIL1, STAP2, FAM110C, UBXN10, CCAR1, CHDH, PCP4L1, FANCA, ESS2, ZC3H12A, IL2RG, DARS1, UGT2A3, ZNF423, MORC4, SIKE1, SPTY2D1, LRRC37A3, WDR91, SIRT1

Column: oncotarget-06-42491-s003.xlsx-A123_vs_C123_fold2_p005_791gen-Gene_Symbol
Caption: DEGs, 660 were specifically upregulated (Supplementary Table S2), and 138 genes were specifically downregulated (**Supplementary Table S3**)
Genes (125): PURA, KCNK5, ZNF444, PMM2, RBP5, FXYD1, SAT2, PHF14, HOMER2, GADD45GIP1, SMARCAD1, PPP1R3B, UBE2E2, RRP1B, CDK2, PACSIN3, BDH1, FBXO22, BSCL2, CABLES1, TAF1C, SLC25A23, TBX15, TBC1D13, DENND2C, GDF2, SYNPO, PTPRA, MICAL2, NAGA, UNC13B, REPIN1, MMADHC, PER3, CPEB2, LRCH1, PCGF3, DNAJB9, MTPN, SCUBE1, IKZF5, SLC27A5, CES4A, FBXO7, SORD, BCAR3, FN3K, FBH1, COMMD3-BMI1, FBXL12, PSAT1, LRWD1, MFAP3L, CORIN, BCO2, SIX5, SLC20A2, NDRG2, CYP4F11, COX10, CXCL14, UFM1, MED31, GCDH, SSR2, HLF, PEMT, FAM3A, ATAD3A, KAT6B, KHNYN, SLC30A10, DCTD, UBE3C, NLRP6, GPRC5C, SIPA1, SLC4A4, CACNA1H, RAPGEF2, NFXL1, MYO18A, AGL, SERP1, TCF7L1, RDH16, HSD17B14, PAQR9, FRK, ZNF385B, SNX10, AHDC1, IGFALS, DNAJB2, OLFML3, MAP2K1, SLC28A1, IGFBP3, DIP2B, PUS7, ARL1, ME1, SLC19A1, AMN, TOB2, TPRG1L, ZDHHC8, ZFP3, RFX1, SLC30A1, VPS9D1, PCBP4, PRXL2A, CBFA2T3, CDC14B, PCNX3, SLC22A10, CERK, RBM47, CPNE8, FBXO25, ELOVL5, SUGP1, UFSP1, TMEM120A

Column: oncotarget-06-42491.nxml--Gene_symbol
Caption: were constructed using ingenuity pathway analysis (IPA). IPA demonstrated that a total number of **1**  Most representative canonical pathways deregulated in AH livers with MDBsBRCA1BRCA2CDKN1ABRCC3E2F3RFC5ATMFANCGSLC19A1FANCACDKN2BCDK2NRG1HDAC11SUV39H1
Genes (15): ATM, E2F3, RFC5, FANCA, CDKN2B, FANCG, BRCA1, BRCA2, HDAC11, NRG1, CDK2, SUV39H1, CDKN1A, BRCC3, SLC19A1
